Paper: PMC6260146
Source: Rummagene, which extracts columns of genes from supplementary tables. Genes are given as human symbols even where the study used another organism, and not in the table's order.

Column: fimmu-09-02701.nxml--Gene
Caption: cholesterol labeled THP-1 macrophages and increases apoE interaction with these cells as well. After **2**  Changes in the transcriptome in response to FH in human THP-1 cellsNFE2L2ABCA1PPARARIPK1SLC17A9CX3CR1CCL5SAAL1CSF2RBC5AR2C5AR1APOECFH
Genes (13): SLC17A9, NFE2L2, C5AR2, PPARA, APOE, CSF2RB, ABCA1, SAAL1, CCL5, CFH, RIPK1, C5AR1, CX3CR1
